Paper: PMC8526053
Source: Rummagene, which extracts columns of genes from supplementary tables. Genes are given as human symbols even where the study used another organism, and not in the table's order.

Column: 12031_2021_Article_1919.nxml--Gene_symbol
Caption: above step. PPI analysis (Fig. 5) revealed that BDNF exhibited the highest node degree (1**6**)  Characteristics of the PPI networkAPPAPOEPSEN1INSBACE1BDNFMAPTSNCATP53ACHEIGF1BCHEIDECOMTSSTMMEGRIN2BLDLRAPOA1AGERAACTGIG25RTN3RGS4NPTX2CRYM
Genes (17): SNCA, IDE, AGER, GRIN2B, INS, TP53, PSEN1, BCHE, COMT, LDLR, MAPT, BACE1, IGF1, ACHE, APP, APOA1, APOE

Column: 12031_2021_Article_1919.nxml--HUGO_Gene_Nomenclature_Committee_HGCN_ID
Genes (16): IDE, BACE1, AGER, BCHE, MME, APOA1, ACHE, LDLR, PSEN1, INS, GRIN2B, COMT, IGF1, APOE, MAPT, APP

Column: 12031_2021_Article_1919.nxml--Node_1
Genes (18): ACHE, APP, BDNF, GRIN2B, APOE, BCHE, RGS4, RTN3, IDE, COMT, IGF1, BACE1, SNCA, PSEN1, MAPT, INS, SST, APOA1

Column: 12031_2021_Article_1919.nxml--Node_name
Genes (25): INS, MAPT, RTN3, APOA1, SST, TP53, APOE, PSEN1, SNCA, ACHE, IDE, RGS4, BDNF, BCHE, SERPINA3, MME, LDLR, IGF1, NPTX2, APP, GRIN2B, CRYM, AGER, BACE1, COMT
